Gene lists read by software from the paper's tables and supplementary files (Rummagene). Names were converted to human gene symbols, whatever the organism studied; row order is not kept.

Genes (5): ADAD1, BBS12, BLTP1, IL2, IL21
Column: v1.xml-Table_1-Unnamed_2; v1.xml-Table_3-Unnamed_2

Paper: PMC3106139
